Source: Rummagene, which extracts columns of genes from supplementary tables. Genes are given as human symbols even where the study used another organism, and not in the table's order.

Genes (27): AATF BLVRA CD36 CDO1 CXCL12 CYP1A1 CYP24A1 F3 GADD45B GCAT GTPBP4 HMOX1 HSD3B1 IGF2 IQGAP3 MEF2C MTHFD2 NADK2 NQO1 NR5A1 PSAT1 RASA4B SOD3 TRIM59 TRPV6 TXN TXNIP
Column: mmc1.xlsx-Sheet2-Unnamed_1

Genes (40): ALDH1L2 BEGAIN CCDC141 CD34 CD36 CKMT1B CNR1 CYP1A1 CYP24A1 DACT2 DCN DIO2 DRC8 ENPP2 FAP FBN3 GCNT3 GPR37L1 IL7R IQGAP3 LEPR LEUTX LRRC17 MMP13 MTHFD2 NPPA PIF1 PIK3R6 PRC1 PSAT1 RUNX1T1 SHC3 SLC9A3 SPIRE2 STK32B TIE1 TNFRSF19 VIL1 VSTM2L ZDHHC22
Column: mmc2.xlsx-Sheet_1-symbol

Genes (197): ABHD3 ACKR4 ACTA1 ACTG2 ADAM19 ADCY3 ADGRA1 ADRA1D ADRA2A AGTR2 ALDOB ANGPTL2 ANKRD22 ANO1 AQP1 ARHGEF3 ATP2B1 ATXN7 B3GAT2 B3GNT9 BEGAIN BFSP1 BMP3 C10orf71 C11orf52 CAMK1D CAPN6 CD36 CDH17 CDH5 CDH8 CDO1 CEMIP CENPO CHAC1 CIMIP1 CLVS1 CNIH3 CNTN1 COLEC12 COXFA4L3 CRIP1 CXCL12 CXCL8 CYBRD1 CYP1A1 CYP4V2 DCN DISP1 DMGDH DMRT1 DNAI3 DOCK2 DPEP2 EDN2 EDNRB ENHO ENOX1 ENPP2 EYA2 F3 FBLN2 FBLN5 FGF16 FLT1 FRMPD4 GABRA1 GCNT4 GDF6 GDPD5 GEM GFRA1 GLDC GLRX GNAT3 GNAZ GPM6B GPR139 GRIA1 HAS2 HES1 HEY2 HPD HPGDS HSD3B1 HSPA4 HTR1E ID2 IER5L IGF2 IHH IL18R1 IL33R ISLR2 KCNC1 KCNG3 KCNJ8 KHDRBS2 KITLG KLF15 KLHL23 LFNG LGR5 LMCD1 LMOD3 LNX1 LSAMP LYVE1 MAFB MAMDC2 MCOLN2 MCTP1 MEF2C MEP1B MMP10 MMP13 MRPS6 MYO1B NADK2 NCALD NDNF NDP NEFM NIBAN1 NMU NOXO1 NR0B1 NR1I3 NR5A1 NUBPL PAPOLG PDE1C PDE4D PDGFD PDLIM3 PDZRN4 PGM5 PLA2G15 PLAU PLCXD3 PODN POU3F3 PPP4R4 PRPS2 PRRG4 PRSS35 PTGER2 PTGES PTGS2 PTK2B PTPN20 RANBP3L RAP1GAP2 RASA4B RASGEF1A RELN RGS11 RIBC2 RSPO3 SBK1 SCPEP1 SEPTIN10 SERPINI1 SHANK2 SLC15A1 SLC46A3 SLC5A12 SLC5A8 SLCO2A1 SMIM3 SPIDR SPNS2 ST6GAL2 STK17B SYT1 TCERG1L TLL1 TMEM117 TMEM154 TMEM196 TMSB4X TNFAIP8 TNFRSF11B TNFSF15 TNIP2 TP53INP1 TP63 TRIM25 TRPV6 TSKU TSPAN13 UPP2 VIPR1 VSTM4 VWCE WNK2 WT1
Column: mmc3.xlsx-Sheet_1-symbol

Paper: PMC12723042
